Paper: PMC11161734
Gene lists read by software from the paper's tables and supplementary files (Rummagene). Names were converted to human gene symbols, whatever the organism studied; row order is not kept.

Column: MOL2-18-1665-s001.docx-2-Primary_antibody
Genes (7): BDNF, LIFR, CD274, LIF, ENO2, SOX2, STAT3
